Paper: PMC7214933
Gene lists read by software from the paper's tables and supplementary files (Rummagene). Names were converted to human gene symbols, whatever the organism studied; row order is not kept.

Column: Data_Sheet_1.xlsx-Suppl_Table_3-Unnamed_2
Caption: liver with a false discovery rate of 1%, of which 1794 proteins were quantified (**Supplementary Table 1**)  Click here for additional data file
Genes (235): CTSZ, ACO1, PDHB, VAT1, FTH1, MELK, CSTB, ALDH1A1, KANK2, LYN, DMGDH, NDUFS2, HIPK1, MX1, ALDH9A1, PAH, ABCD3, NKAP, OTULIN, KIF3B, CUL2, PRDX3, ALDOB, PARP9, NLRC3, CYP1A1, HSPA8, RTN4, ENO3, LCP1, UGP2, ALDH1L2, ITGAD, FMO5, PLCG1, TPH1, ALDH3A2, SRPK1, CBFA2T3, CYP2J2, HBB, ME1, ALDH7A1, CALCOCO2, APOA1, HDAC5, NLRP3, TRIM39, AKAP8, INPP5D, STK25, PABPC4, NIT2, PDIA2, RCAN1, RAB3C, LDHA, GLUD1, HGD, ALDH2, CARD9, CS, FABP1, HSPD1, UGDH, AHCYL1, EFNB1, GPI, PGM1, P4HB, PDIA3, DOK2, PARP14, ADH1A, JAK2, KRT18, HSP90AB1, RAG2, AR, TUBB, COX5A, P4HA3, RAB3A, RAB12, RAB43, EPRS1, PYGL, ALDH1L1, ACIN1, HPGD, RTN3, HPD, HPRT1, AIF1, GSTP1, DECR1, COX5B, ACSS2, ERMAP, ACADL, YTHDF2, MTHFD1, CDK11B, AUH, ITGAX, CD22, ADH1B, ACOX1, BCO2, G6PD, LCK, RAB1A, UBE2N, ACAD11, BCAP31, CD163, SHPK, CYP27A1, ARF1, CD74, CASP2, RAB4B, RBP1, CTSD, HCCS, GDI2, PGRMC1, AHCY, RAB14, ALDH8A1, MED1, HSP90AA1, ACOX3, BTN1A1, RAB5B, HSP90B1, APOA2, TPM1, UACA, RAB37, TRIM11, DNM2, DECR2, LDHB, GPX2, PRKCA, GNAS, KDM2A, DEF6, RPS3, SP1, CSF1R, TRIM35, PLCG2, KRT8, CASR, HSPA5, TIAM1, MIXL1, GRHPR, BUB1B, GAPDH, IQGAP2, FH, SARDH, C6, CRYZ, MMP20, AGPAT5, DLD, DPYD, PSME3, APOL3, CENPE, RAG1, DCTN1, ARAF, ACTB, MAPT, TRIM25, CD6, RAB10, SUCLG2, NDUFB5, SWAP70, OXR1, DMTN, CALM1, MAGI3, EPCAM, CYP8B1, PYGB, PRDX6, GPX1, ANXA6, SORD, HADHB, MDH1, ARL11, CD8B, TSHR, ACLY, NLRP12, PRDX1, HBA1, ALDH5A1, PTGR1, GLRX3, RPS27A, CAT, MT-CO2, ATP8B4, CYB5A, CD207, PTPRN, ADH5, CLTC, DDOST, GNMT, RAB6A, MYH9, COL1A1, HSD17B4, MT-CYB, CYP1B1, ALDH1A3, CALR, GULP1, PQBP1, RAB35, PYGM, TOP2A, BDH1, CASP8, CCN1

Column: fimmu-11-00797.nxml--Protein_name
Caption: such as fatty acid degradation [fatty acid metabolism, glycerolipid metabolism, and sphingolipid signaling pathways (**Table 3**]  List of differentially express proteins in striped catfish liver related to lipid metabolism after dietary administration plant extractsACADLACOX1ACOX3ADH5ALDH2ALDH3A2ALDH7A1ALDH9A1HADHBAGPAT5AKR1B1CTSDGNA13GNAI2PRKCA
Genes (15): ACOX3, ALDH7A1, ALDH2, ALDH3A2, AGPAT5, HADHB, ALDH9A1, GNAI2, GNA13, ADH5, AKR1B1, CTSD, ACADL, PRKCA, ACOX1
